Paper: PMC4790365
Gene lists read by software from the paper's tables and supplementary files (Rummagene). Names were converted to human gene symbols, whatever the organism studied; row order is not kept.

Column: antibiotics-03-00353.nxml--Gene_symbol
Caption: genes was enhanced in HT-29 cells by NaB and was subsequently suppressed by ciprofloxacin. **Table 1**  Selected Genes, up-regulated with NaB treatment and subsequently suppressed with co-administration of ciprofloxacinp-valueGPR17GPR128KLK1RNASE1S100A3S100A1S100A14NOS3MUC15MUC21IL18IL17RELIL1R1IL1RN
Genes (14): ADGRG7, GPR17, IL17REL, IL18, IL1R1, IL1RN, KLK1, MUC15, MUC21, NOS3, RNASE1, S100A1, S100A14, S100A3
